Paper: PMC5371343
Gene lists read by software from the paper's tables and supplementary files (Rummagene). Names were converted to human gene symbols, whatever the organism studied; row order is not kept.

Column: pone.0174642.s001.docx-1-Gene
Caption: SBP, and DBP, remained in the optimal model after stepwise selection (Table A in **S1 File**)  Supplementary Tables.Table A, Multivariate logistic regression analysis and associations between baseline characteristics and pulmonary tuberculosis in the KARE and HEXA Studies. Table B, Comparison of association results of previous reported SNPs with the current study. Table C, Association results of the SNPs near or in three reported genes, HLA class II, ASAP1, and WNT1, in the KARE GWAS. Table D, Functional annotation of eight SNPs, including six SNPs in strong linkage disequilibrium (r2 > 0.8 and average r2 = 0.95) with four genotyped SNPs identified in the KARE Study (P < 0.001). Table E, Associations between risk score quartiles and tuberculosis in KARE and HEXA Studies.(DOCX)  Click here for additional data file
Genes (5): ASAP1, NOS2, TLR1, TLR8, WT1
